Source: Rummagene, which extracts columns of genes from supplementary tables. Genes are given as human symbols even where the study used another organism, and not in the table's order.

Genes (33): ROCK1, DUSP18, DUSP14, DUSP6, DUSP7, STAT3, JAK3, JAK1, OPRM1, CSNK2A1, GLP1R, CASR, HTR5A, CTSD, CDK5, DUSP5, DRD1, DUSP28, SERPINE1, CDK1, DUSP2, TRIM24, APEX1, JAK2, SSTR3, DPP4, PRCP, DUSP8, ICAM1, TYK2, CXCR3, ROCK2, IDO1
Column: cancers-15-04442.nxml--Drug_Target; cancers-15-04442.nxml--Target
Caption: and tripartite motif-containing 24 (TRIM24) (the assumption was based on the observed binding score). **Table 6**  Molecular docking results of BCI together with all the reference ligands complexed with the macromolecular targets. For full names of the protein targets, please refer to the abbreviations listSwissTargetPredictionCASRCXCR3DPP4DRD1HTR5AICAM1JAK1JAK2JAK3OPRM1PRCPROCK1ROCK2SSTR3TYK2SuperPredAPE1CDK1CDK5CK2A1CPSDGLP-1RIDO1PAI-1STAT3TOP2βTRIM24DUSP enzymesDUSP2DUSP5DUSP6DUSP7DUSP8DUSP13DUSP14DUSP18DUSP28

Paper: PMC10526149
